Gene lists read by software from the paper's tables and supplementary files (Rummagene). Names were converted to human gene symbols, whatever the organism studied; row order is not kept.

Genes (489): SCRIB, DRG2, TMED4, MXD3, GALNT10, EIF3E, NR4A1, G3BP1, SYNE1, SLC25A10, KIF2A, FTSJ3, MOSPD1, SLC38A1, CXCL14, FKBP11, COPS3, CENPV, RUFY1, ADCY6, MDH1, MCAT, SCRN2, MED1, SAR1A, COIL, ATG7, KHDRBS3, LIFR, SAR1B, RTCB, VPS25, MAP4K5, VPS53, MIEN1, GRHL2, TOM1L2, ELP5, TLE2, SCO2, FABP6, PCBP2, TADA2A, TNRC6B, SLC48A1, TUBD1, MRPS24, OXR1, WWC1, CYC1, ARHGAP39, RAP1B, LIG3, EIF3L, STC2, PHF5A, ATG101, POFUT2, SUZ12, INPP5K, CCT5, HEXB, KAT2A, EDIL3, NCOR1, SEC63, PLA2G6, MAPK9, NF2, MYC, WASF1, EEA1, HMGA2, UBE2G2, RASA1, ARFGAP3, ANKRD54, ATP5MC1, TRIM25, CYB561, PTRH2, AKAP1, DPYS, GPD1, TUBG2, ZMYND11, SGK1, HNRNPA1, RAD21, NOVA1, SERINC1, SOS2, LUC7L3, SGPL1, CHAD, TOB1, PEMT, PSMD11, FGFR2, SRSF2, METAP1, RNF43, AMACR, HDAC2, ERAL1, SAP30BP, CASC3, RGS17, MICU1, UTRN, BRIX1, TEF, RFFL, NLE1, TBCE, ASB8, PEX13, NPM1, SYK, EIF4A1, ZFP2, CNOT8, RRM2B, JMJD1C, TXNDC5, DEPTOR, DCAF13, SYNJ2BP, NUDT4, GAMT, KANSL2, ADSL, ALG12, GRK6, HSP90B1, SIRT1, MAT2B, PABPC1, GGPS1, TARS1, EFR3A, SNX3, GPX8, JKAMP, ARHGAP18, MRPL22, SPDL1, OVCA2, OGFOD3, COX6C, AATF, LMAN2, ACADVL, AUH, TMEM11, CDH23, DHRS7B, IFT27, EBAG9, CMBL, POLDIP2, ATP6V1C1, CAND1, CHRAC1, HUS1, NT5C3B, MCRS1, FBXO4, CCDC47, PRR5, SUB1, ATP5PD, PTPRR, FDXR, MLX, ASPN, SLC39A11, ANK3, RNF185, NAA35, KRT18, TAB1, RAD50, ELK3, PSME4, RNF41, MED30, EIF5A, SMAD5, CELA1, ATP5MC2, TRIM37, SMARCD2, SF3A1, LPO, HIVEP2, TOP1MT, RNF167, OXCT1, SLC25A11, NAGA, ARL4D, GAS1, MTSS1, ABCB7, RTKN2, GTF2A1, SLC25A17, FZD6, ENPP1, POLD2, MRPL55, NFYB, EXOSC4, SNF8, CPEB4, GLI3, APAF1, MPST, TBK1, MYBBP1A, TMEM101, PNPT1, REV3L, FOXF2, NEDD1, FN3K, FLCN, PRPSAP2, SLC1A3, OMD, TIMP3, TOM1L1, GALNT6, CBX1, PUF60, METTL23, GOLPH3, ATPAF2, PELP1, CACNB3, FIGNL1, STAT5A, PDXP, KLF6, ZFYVE26, RANGRF, HID1, H1-0, RAD51D, FUCA2, SCN8A, SHPRH, MRPL12, RARS1, GABRP, NIPAL2, RAD1, F13A1, DDX5, TRAF4, SKP2, AOAH, C1QBP, SENP1, OS9, PSME3, MAP1B, B9D1, BTG1, ST6GALNAC1, DRG1, DTNBP1, AP3B1, TPGS1, FASTKD4, OTULIN, HFE, LGALS8, MRPS7, RABEP1, XRCC4, PPM1A, XRCC6, GPRC5C, SOAT2, UNC5B, PAPOLA, POLG2, TST, INHBA, DERL2, GDI2, G6PC3, LIMS1, FRK, AKAP10, PELI1, DESI1, MTDH, PPP1R1B, PYCR1, ZWINT, PCMT1, ELAC2, PTP4A3, ZFYVE16, LTA4H, RHBDD3, VCAN, RPS6KB1, MRPL10, PTGR2, PMM1, AARSD1, ST13, HMMR, TRMT10A, PDK2, RPL27, SLC52A2, CPD, PTTG1IP, RAB40B, TNK1, TRPS1, UIMC1, SLC22A5, TEFM, VDAC1, PRMT2, ST6GALNAC2, LAS1L, PEX12, TRIM16, DDX56, EEF1D, MED9, RFNG, TSR1, CCT4, MRPL13, NME1, PSMB6, NUP50, TMEM97, VPS28, BIK, SHMT1, NME2, SRP68, HNRNPAB, SGSM3, GPAA1, CNOT6, TCF20, SOX10, ENY2, STAT5B, BCLAF1, FOXI1, GDPD1, MRPS23, TUBB2A, MEF2C, CANX, CNOT2, PFDN5, LAMA2, GPT, PATZ1, RANGAP1, LAMA4, P4HA1, TOMM22, RANBP17, PHYKPL, CTDSP2, PES1, VPS26A, ARL1, ARHGAP8, FTCD, WARS1, YWHAE, RPA1, CARD14, GUK1, DBN1, TUBB2B, RAB32, ARF3, FAM161A, DERL1, IFT20, NAB2, NCALD, SEC14L4, DYNLL2, RALA, PRDM1, AAAS, BOP1, PSMC3IP, SREBF2, PRLR, CBX4, EIF3D, MED16, TMED10, NR2F1, TRIB1, MSI2, JMJD6, NOL11, UQCRQ, NID1, POLR3H, COASY, AHI1, TXN2, CPSF1, PPARA, NSMCE2, HABP4, MRPL27, EGR2, STARD3, AFTPH, INPP5J, ARL16, TCN2, PSMD3, CBX5, ADCY8, FANCL, YAF2, NBR1, RACGAP1, HSF1, HINT1, SREBF1, GPS1, ACOX1, PSMB3, KIF21A, SLC46A1, SSBP2, ITGB2, MATK, ARID4B, VPS54, SCAF11, NHP2, SHARPIN, MTIF2, IL6ST, TCF3, NUP85, EPDR1, SAMM50, PICK1, EIF3H, RECQL4, POLR2F, GTPBP1, TIMM22, SLU7, TBPL1, NQO2, MPG, MYO10, COA3, ACTR10, MBTD1, ATP2A3, SRGN, DIO2, SDHA, DGAT1, DCXR, BCL11A, SLC41A2, PIM3, SLC11A2, AQP5, MID2, NUP155, ACO2
Column: 13058_2023_1723_MOESM29_ESM.csv--Hugo_Symbol
Caption: copy number gain or loss events to obtain the integrative gene set (Additional file **29**)  Additional file 29: Table S4. Integrative mouse gene set found by taking all genes that were differentially expressed between EMT, squamous, and microacinar histological subtypes that also had copy number differences present from the whole genome sequencing data. The rationale behind this is that if the MMTV-Myc histological subtype preferentially represent different human intrinsic breast cancer subtypes, the combination of genomic and transcriptomic data will limit the number of genes used in unsupervised hierarchical clustering to those that matter most

Genes (32): MMP11, CDC20, FOXC1, BLVRA, EXO1, UBE2T, SLC39A6, ANLN, CXXC5, CCNB1, MKI67, GRB7, TYMS, KRT5, ACTR3B, EGFR, CEP55, FOXA1, MELK, SFRP1, PTTG1, KRT14, MIA, BCL2, ESR1, MLPH, MAPT, FGFR4, BIRC5, CDH3, KRT17, PHGDH
Column: 13058_2023_1723_MOESM37_ESM.csv--Hugo_Symbol
Caption: to determine the optimal features in the dataset. Surprisingly, 32 specific genes (Additional file **37**)  Additional file 37: Table S12. List of the 32 most important genes as a subset of PAM50 for distinguishing between intrinsic subtypes of breast cancer as determined through RFECV using an SVM classifier with RBF kernel

Genes (482): MAP1B, G3BP1, CCT5, PRR5, DRG1, ARHGAP8, COIL, FOXI1, NME1, FASTKD4, SCAF11, NFYB, METAP1, VPS26A, TOB1, HMGA2, WASF1, CPSF1, OXR1, AKAP1, NT5C3B, PPM1A, SENP1, COX6C, DIO2, GALNT6, ARHGAP39, EIF3D, NBR1, HFE, SYNJ2BP, HID1, VCAN, SKP2, SCRN2, ELK3, PRDM1, CNOT8, ERAL1, POLG2, NIPAL2, TPGS1, ADCY8, AARSD1, MRPL55, WWC1, MRPS23, GLI3, SMAD5, CENPV, HNRNPA1, EIF5A, NOVA1, CXCL14, DDX56, POFUT2, ZFYVE16, RECQL4, PTPRR, G6PC3, RNF41, RFFL, ST6GALNAC2, TUBB2B, SEC14L4, IFT27, STAT5B, FKBP11, FZD6, RACGAP1, SNX3, NSMCE2, ARL1, ARL4D, NLE1, NUP85, RUFY1, SHMT1, CDH23, SLC25A17, SOX10, MAPK9, NUP50, HSP90B1, JKAMP, TCN2, CBX5, SLC39A11, PELI1, AUH, TXN2, AP3B1, DCXR, FN3K, MRPL10, STAT5A, CAND1, INPP5K, NID1, MXD3, SOS2, SAR1A, UTRN, NCALD, HDAC2, OTULIN, EIF4A1, FIGNL1, FOXF2, CACNB3, MOSPD1, SGK1, RAB32, RRM2B, ADCY6, DYNLL2, PIM3, HSF1, TUBB2A, NHP2, RPA1, PEX12, DEPTOR, SF3A1, TRIM16, ZFYVE26, PSMB3, BCLAF1, ZFP2, UNC5B, CHAD, ASB8, VPS25, SLC38A1, UIMC1, TADA2A, ACOX1, GTF2A1, SREBF2, ST13, NUDT4, SLC1A3, XRCC6, NUP155, SREBF1, SLC41A2, CCT4, ELP5, TXNDC5, RAD1, EDIL3, RTCB, MTIF2, LIMS1, PICK1, NQO2, DERL2, NCOR1, NOL11, MRPL12, CASC3, B9D1, ATP2A3, SAP30BP, FLCN, TCF3, SSBP2, FBXO4, SLC46A1, MCRS1, HIVEP2, FANCL, SAMM50, TNRC6B, AQP5, PLA2G6, TRIB1, SRP68, TBCE, INPP5J, ATG7, JMJD6, MCAT, MBTD1, PAPOLA, MDH1, MRPL22, ARHGAP18, JMJD1C, LAMA4, GAS1, RALA, HMMR, CNOT6, OVCA2, FTSJ3, RTKN2, EPDR1, AFTPH, AMACR, CYC1, ELAC2, RAD51D, C1QBP, GPAA1, TRMT10A, KLF6, TMED10, CHRAC1, MED1, SPDL1, DTNBP1, PSMD3, DDX5, VDAC1, CPEB4, PCMT1, MICU1, ACADVL, TCF20, BRIX1, DRG2, FRK, PSME3, ADSL, SAR1B, SCRIB, CPD, NME2, SYNE1, RPS6KB1, LTA4H, SIRT1, GPS1, TRIM25, DHRS7B, ITGB2, GTPBP1, ATG101, GGPS1, TRAF4, TMEM11, MLX, CANX, MATK, NAGA, SRSF2, RASA1, BCL11A, RGS17, ANKRD54, AATF, MPST, COPS3, CMBL, RHBDD3, EEA1, FAM161A, SRGN, ARFGAP3, MIEN1, HEXB, SLC52A2, GAMT, LIG3, RAD50, EEF1D, VPS53, INHBA, TUBG2, MED16, ALG12, SCN8A, SLC25A11, NAA35, KIF21A, KRT18, SGSM3, UBE2G2, MTDH, APAF1, PES1, SCO2, LPO, AHI1, PSME4, REV3L, VPS28, PPARA, PDK2, PYCR1, RNF43, COA3, ATP6V1C1, TMEM97, HINT1, CNOT2, HNRNPAB, SYK, PNPT1, SLC25A10, GDPD1, PABPC1, PEMT, EIF3L, TLE2, CELA1, TOMM22, PFDN5, TMED4, MRPS24, PHYKPL, LAMA2, SHARPIN, BOP1, PDXP, AKAP10, KAT2A, MAT2B, PCBP2, MED9, BTG1, PPP1R1B, TRIM37, PRLR, LAS1L, MED30, GRHL2, ARF3, GALNT10, RNF185, MRPL27, ACO2, NAB2, GDI2, POLR2F, EGR2, PRPSAP2, SERINC1, SEC63, RANBP17, CCDC47, NR2F1, CTDSP2, TUBD1, SUZ12, ACTR10, MRPS7, PELP1, TSR1, DBN1, MSI2, EBAG9, STARD3, TEF, ZMYND11, PSMB6, FUCA2, POLDIP2, ABCB7, MYBBP1A, ARID4B, KANSL2, UQCRQ, PSMD11, OGFOD3, ASPN, PUF60, CBX4, TAB1, GPX8, TST, TIMP3, VPS54, YAF2, HUS1, PMM1, OS9, RABEP1, IL6ST, SUB1, PTP4A3, MYC, P4HA1, F13A1, FABP6, ST6GALNAC1, OMD, DCAF13, IFT20, SLC48A1, GUK1, SGPL1, SLU7, RFNG, TOP1MT, TBPL1, EIF3E, AOAH, PATZ1, MYO10, NEDD1, GOLPH3, KHDRBS3, METTL23, KIF2A, TEFM, SLC22A5, GPD1, TBK1, RNF167, EXOSC4, POLR3H, DERL1, SHPRH, PHF5A, CYB561, NR4A1, PTGR2, RANGAP1, MID2, ATPAF2, TNK1, PTRH2, TOM1L1, CBX1, GRK6, LMAN2, PRMT2, DPYS, BIK, MAP4K5, ENY2, PEX13, MPG, GPT, AAAS, RAP1B, RAB40B, XRCC4, ENPP1, TRPS1, CARD14, FGFR2, LGALS8, YWHAE, TMEM101, MEF2C, DESI1, SOAT2, SNF8, TIMM22, TOM1L2, OXCT1, POLD2, STC2, FDXR, SLC11A2, RPL27, GPRC5C, MRPL13, LUC7L3, LIFR, RAD21, ZWINT, SMARCD2, EFR3A, RANGRF, GABRP, MTSS1, HABP4, ARL16, EIF3H, SDHA, ANK3, FTCD, PTTG1IP, NPM1, COASY, PSMC3IP, NF2, DGAT1
Column: 13058_2023_1723_MOESM41_ESM.xlsx-Sheet1-Hugo_Symbol
Caption: arm of chromosome 8 (8q) following from the mouse chromosome 15 amplification (Additional file **41**)  Additional file 41: Table S16. Human gene homologs and genomic location that correspond to genes contained within the conserved microacinar tumor amplification events on mouse chromosomes 11 and 15

Paper: PMC10559619
